Paper: PMC9771664
Source: Rummagene, which extracts columns of genes from supplementary tables. Genes are given as human symbols even where the study used another organism, and not in the table's order.

Column: GR2022-8548804.nxml--ID
Caption: of each node in the network, the top 20 genes were identified (listed in **Table 1**)  The centrality parameters of the top20 genes in the protein-protein interaction networkSTAT1VEGFACCL2CXCL10CXCR4ITGAMCASP3IGF1MX1ISG15RSAD2MX2TLR2IFIT3IFIT1GBP1IFI44LIFI44CXCL9PDGFRB
Genes (20): ISG15, MX1, CXCL9, PDGFRB, CASP3, CXCL10, VEGFA, MX2, TLR2, GBP1, CXCR4, STAT1, IGF1, IFIT3, RSAD2, ITGAM, IFI44L, IFI44, IFIT1, CCL2
